Paper: PMC7085458
Source: Rummagene, which extracts columns of genes from supplementary tables. Genes are given as human symbols even where the study used another organism, and not in the table's order.

Column: NIHMS1549984-supplement-3.xlsx-Sheet1-Supplemental_Table_1_Potential_CK5_interacting_proteins_in_EWD8_cells_identified_by_IP-MS
Caption: involved in membrane trafficking are predicted to interact with CK5 by our IP-MS data (**Supplemental Table 1**)
Genes (157): MCM5, MYH9, TFRC, RPN1, SNRPD2, TBL2, CBX3, CDC42, DECR2, SEPTIN10, TMED9, COMT, GTF2I, RAP1B, G3BP1, RAB25, SEPTIN7, PSPC1, ALG5, ALG11, RAB35, SF3B1, RTCB, HNRNPU, KRT8, SACM1L, FKBP8, HACL2, SURF4, AAAS, AP2B1, STX18, F11R, RAB6A, ESYT2, OS9, RPN2, TOR1A, DHRS7, SF3B6, ACSL4, SNRPD1, IGF2R, ACSL1, U2AF2, ARL8B, DRG1, APMAP, PUF60, SRSF3, TMED4, LMAN2, CHERP, SRP14, FAF2, SCFD1, RAB1B, PABPC1, GPD2, MGAT1, NONO, EEF2, PTBP1, DCAKD, PRPF19, RBM25, CPSF6, CPT1A, BNIP1, MMP14, MRE11, RTN4, RAB7A, FXR1, MICU2, SRSF2, CPT2, SF3B3, DERL1, GPAT4, NUDT21, HNRNPK, XRCC6, ACSL3, DHX9, COPG1, RAB13, CIRBP, SEPTIN9, RAB5C, MCM3, RAB5A, ALYREF, DDX5, ADPGK, EIF3B, NSDHL, SFPQ, RAB10, SCN2A, RHOC, DHX15, DDX6, ILF2, DDX1, GOSR1, ZMPSTE24, PKP3, RBM39, HNRNPR, MYOF, CHD4, ANXA2, CDC73, HMOX2, FAM3C, RBMX, TAMM41, SRP54, BCAM, ADAM9, MARK2, SNRPD3, H2AZ2, KDSR, B3GALT4, BPNT2, FUBP1, RAN, RAB14, MOGS, SF3B2, ARL6IP5, OPA1, SRPRB, CD44, DPM1, PABPN1, TMED7, HSDL1, MAP4, NCEH1, PRKDC, ILF3, API5, SART3, PTGES2, HCFC1, UFL1, ACAT1, EPHA2, HNRNPD, HSPA5, FASTKD4, PLEC, NSF, NBAS
